Paper: PMC12834629
Gene lists read by software from the paper's tables and supplementary files (Rummagene). Names were converted to human gene symbols, whatever the organism studied; row order is not kept.

Column: kcj-56-80-s001.xls-kcj-56-80-s001-Unnamed_1
Genes (5): IFITM3, PLPP3, PTX3, SQOR, SUSD2

Column: kcj-56-80-s003.xls-kcj-56-80-s003-Unnamed_1
Genes (20): ADH1B, ALDH1A1, ALDH3A1, CYGB, CYP1B1, EPB41L3, GGT5, GNA14, HNMT, HRAS, ITGA1, KRT18, KRT7, LMNA, NDUFS7, PEX11B, PSMB10, SDCBP, SELENBP1, TMT1A
